Gene lists read by software from the paper's tables and supplementary files (Rummagene). Names were converted to human gene symbols, whatever the organism studied; row order is not kept.

Genes (1247): NR1H2 CCDC186 UQCRC1 EIF4E2 TNIK EPAS1 TCOF1 QTRT1 HCFC1 SLC5A6 DDX55 RAB11FIP3 HDAC4 SH3GLB1 KMT5A CATSPERD ECSCR ATP5MC1 NDUFS1 EPB41 BRD8 EFCAB14 EMP1 GAREM2 GALNT15 CYCS LRP5 ALDH4A1 DNAJC13 MEN1 NIPSNAP2 ITGB5 ASH2L MBD6 SIK3 DYNC2I1 INTS10 HACD2 PTK2 MED25 MLLT1 ARHGAP31 FYTTD1 NCLN H1-2 CTNNBIP1 FH SMIM14 DOT1L FHIP2B DNAJC14 SUPT6H ADARB1 ZMIZ1 HAGH COQ8A ZNF7 DBI PHF12 ZC3H7A RNF25 MBTPS1 TRIM2 INTS1 AGPAT5 SSR1 AFF1 ADAMTS1 APLP1 CCDC6 RPS6KA2 MAP3K3 FDXR KLF6 TTN RRP1 CAMKK2 TMTC3 PRR14L ESCO1 ARG2 SLC61A1 ALMS1 SPAG8 ANPEP HECTD4 RBMS1 ATP6V0B DNM1L ZFYVE26 TEPSIN CYC1 C2CD2 CHRDL1 SMARCA5 ACTR1A KDSR ACIN1 ETFA THOC2 APOO C4A SPSB3 TM2D2 NDUFA5 PXMP2 EMCN SMARCA2 RERE ABCE1 ID1 AAMDC SMUG1 RTN4 ZNF184 RABEPK DYRK2 FCF1 IMMT MCAM ABCC5 PEX6 RAD51D RNF144B TENT5A MTMR14 MORC2 SP2 FILIP1L ETS2 TOMM40 CCSER2 NOS3 JAGN1 UPF1 NDFIP1 UBXN6 MCM10 MRPL21 CHD3 APAF1 RIC8B VAMP8 MPC2 HOGA1 SLC39A10 AGO4 MGST1 UQCR10 PPP1R3C AP1M1 NSUN4 RELCH RBP4 MTURN GGCX DENND5B ANKRD2 VDAC2 BDH2 DLD RSPO3 KMT2E HS1BP3 RASAL2 TUT4 KLHDC8B CRK NDUFS7 THG1L NFRKB TMEM186 NAPEPLD SMDT1 ZFPL1 PRKCA PRXL2B CMC2 COMT WNK1 CHFR BBS12 POLG SH2B1 SETD1A RTEL1 IFRD1 ZFTRAF1 HINT3 MMADHC COXFA4 GTF2I RNF166 SMU1 IL11RA MYL12A TKT ZNF800 ZSCAN29 ZNF579 ESRRA MIGA2 ZNHIT1 MBTPS2 PLA2G12A NEK4 SLC25A30 GLCE RBM33 FBXW11 PIM1 FERMT2 OSBP2 TMEM135 PJA2 RRP8 GPATCH2L UNC13B PROCR ALAS1 AVL9 BIN3 PIAS4 DST GALC HSPA9 DDX49 JARID2 BRPF1 WDR77 WWTR1 MRPL45 RABGGTB PDXP SUCLG2 WIZ ATG4D MTCH2 GFM1 MCOLN1 DPAGT1 AFF4 HSD17B10 EXOC7 IBTK ASAP3 POLA1 TRIM65 DHX37 CFB ZNF287 JRK CFL2 LETM2 RABEP1 DENND4A COX5B MCM7 MAST2 PARP4 BIRC2 RRAS SULF1 NDUFB5 COX5A CNTFR CCDC71 LARS1 ELK3 ACBD5 TAF8 UCKL1 USP25 GPN2 PTPRM AGA CAPN15 RNF169 CST3 G0S2 ALDH6A1 PRPF18 VLDLR FEM1C RGS5 NDUFS3 FAS SH3RF3 RABIF SLC20A2 ARRDC4 WDR73 BCKDHB LIAS WDR83OS OGDH UQCC5 MARK2 DNAJB4 TRIM55 NDUFV1 TTC3 MDH1 MAZ NDUFAF5 MYL3 MFNG ANKRD23 NRG4 TATDN2 HOMER1 HNRNPK PEBP1 EMILIN2 PPP1R35 DMRT2 NCOA6 ARPC5L DAZAP2 PRDX2 TCFL5 ACOT7 MIX23 CLIC5 SLC17A5 BTAF1 LSM12 PITPNC1 ZNF24 IRF2BP2 SEMA3F SERPING1 SMPD4 CLK2 DHX15 ICMT GNB1L NHEJ1 FRMD3 HABP2 EIF4ENIF1 L2HGDH HCFC1R1 ATP5PO FAM168A MMUT ADRB2 ATP5MC3 C1QB CHPF UBL3 TRIP4 TRIB1 NRAP OTULIN ZNF638 LNPK DDX23 PARP11 BAHD1 GRK4 MYF6 IMPDH1 SFPQ MMP14 BOD1L1 S1PR1 TSPAN14 MED9 HMGXB3 DELE1 PRPF40B SULT1A1 BCAR3 RASA1 HIBADH CDC73 KRAS RPTOR NAA20 ZNF286A KMT2C SMG5 SPIRE1 POMT1 SSX2IP PA2G4 DNAJC3 ZSWIM4 RC3H1 GANAB SSBP2 PRKG1 ATF3 LRP6 GCSH NFIL3 EPHX1 LRIG1 CPOX TRAPPC12 PHLDB1 SPECC1 EDEM2 HYCC2 PLEKHF1 TMEM88 PPP4R3A NAA25 TRPC4AP SNAP29 AMZ2 TRAPPC9 MDH2 KIAA0408 VPS13D AP1G2 TFAM ATRAID TNS3 INSIG2 ELN CAD ATP5MF TBC1D25 UBE2Q1 HCCS MRPS31 HBEGF SNAPC4 TMEM129 TBC1D20 ATAD1 ERLIN2 B4GALT3 MYO18B ZFAND2B ARFGEF2 FHIP1B LMO4 ADIPOQ HNRNPA2B1 SCAMP3 PRR14 CUTA SURF6 IDH3A STOX2 COPS7A CLK3 TAF2 ENDOG SBNO2 DMPK RAI14 CARNS1 EEF1G DNAJC7 PSPC1 NUP214 NMRK2 MAP2K2 HNRNPA3 UBALD2 ATP5PD TOP3A H1-3 RYK CIC TPRG1L HSDL1 NRP1 PLAT PKNOX1 OAF KLHL34 UQCRH PDSS1 VARS2 CDK19 NKTR PDE3B ANGPTL4 ABRA TRABD2B WBP1L ZNF274 MLYCD SMARCA1 PPP1R21 CASD1 EIF3J TAF3 TMEM39B CCNQ KIF3C USP54 LRRC8B ARHGEF12 MICU3 ATP5F1A MPC1 LMCD1 TMOD3 PRRX1 HPS5 ISCA1 ZNF516 PRRC2B KIAA0753 NDUFS4 TENT4B RNF26 CNPPD1 FGFR4 EPB41L5 NOAZFP MRPS17 LRP1 ZNF140 ZNF250 NOS1 TYMS PACS1 PLK2 NUPR1 KIF1B CDC34 KRI1 DYM USP7 CASC3 ST7 GPAM DIP2B POGK TRIP11 TRAF7 KHNYN PHC1 ZNF317 ZNF830 FGGY FAHD2A MICOS10 JADE1 TPP2 NFKB2 PRPF39 CHRNA1 SYNJ2 TTC7B LRFN3 PARK7 TMEM167B USB1 EIF4G3 CARD11 BDP1 KDM4B NOA1 ACSM1 MACO1 SDHB TTYH3 SMPD1 LMBR1 MRPL51 DIABLO C2CD2L NDUFB9 SRFBP1 DXO SLC35B2 SRRM1 PPP2CA TET2 DRG1 PRELID3A AMACR CREM ENAH STK3 TYK2 TSFM TSPAN9 SETD7 TAF1C B3GALT6 ATP5F1C TXNL4B MKNK1 MFAP2 KLHL41 TBX3 WDR12 FASTKD4 TGFBR3 CTXN3 G3BP2 FBXO6 TSLIG3C SUDS3 FBXW7 GCN1 TTC27 GOLM2 ARHGEF7 ARL5A NOTCH1 MAP3K4 LBP ZBTB21 MTO1 ERAL1 TLN1 GNAS SLC25A37 TNFAIP2 GEMIN4 WDR62 HIF3A PIK3C2A MTDH TFPI2 GET3 KIAA2013 TSEN34 ZC3H12C PRMT2 IDH3B SLC38A2 MORC4 ZDHHC18 RRN3 UQCRB FNIP1 ACO2 PTPRB EIF2AK3 TIMP3 TMEM87A BTG2 NDUFA9 UTP11 ZNF398 MBD4 MYH10 MPPE1 ADAMTS9 IRF2BPL VIPAS39 KDM4A ATM ZNF706 PCED1A ANKRD17 TSR1 PALM2AKAP2 TEK SLC25A3 NDST2 GTF2B YME1L1 MTERF4 ENGASE HDAC7 CTPS1 MATR3 TRMT6 SPPL3 SIDT2 DIDO1 DPY19L4 STAM ANXA3 STAU1 DKK3 ZNF385D TMEM41A IDE DICER1 CUEDC1 MYO18A EGR1 TOR1B PIGV MTFMT CHD9 RAB33B PROX1 LAMP2 MVP HSPA14 RANBP2 RHOG CHCHD2 ILF3 CEP350 MRPL19 MYO1B PIN1 ACTR3B DCAF12 RB1 ARHGEF3 SLCO5A1 MOSPD3 CDK20 LMAN1 EIF4E ZNF74 ORC4 ZNF646 AMPD3 ZC3HC1 ZBTB39 TRAFD1 ELL2 PRKAG3 RDH13 ARPIN RASA3 NEB WHR1 PDCD6IP ZBTB43 PDXDC1 PTOV1 CKMT2 SLC35E2B VEZT NDUFAF6 YJU2 BCL2L1 AIFM1 CLEC3B SLC25A36 USP21 VMA12 N4BP2L2 ADIRF GOT2 CHD7 KBTBD12 NOL12 ESYT1 ARIH1 FAM219B TK2 NAA15 MRPL12 ATE1 RILPL1 SLC35D1 HERPUD1 LTBR COG4 SLC9A5 GDPD5 CCDC28A GRK5 UCP2 POLRMT ZFYVE27 CPEB4 SYNCRIP ARHGAP29 ADAM9 GOLGA3 PPARA MID1IP1 TUBA4A RAB14 RPP21 ZNF346 ARHGEF18 ARHGEF6 COX4I1 ZNF526 PEG10 MARK4 GDE1 PIP4P1 COX17 SCARB1 MRPL11 PLN SYNRG RNF122 DLAT EGFR PRRG3 GRAMD1A SNX11 PYGO2 PRKAA1 CRELD1 MAP3K2 NSD2 PALS1 TIMM23 ARF6 TSTD2 VPS26B ATXN2 USP13 ERCC6 WDR11 CD163 SLC16A1 FLT1 PDHA1 ATP6V1A SHKBP1 RHOT1 HTT TFRC ST3GAL1 SHC1 VPS37C IL17D SNX8 JMJD4 ATP6V1C1 CBFA2T2 NCOA5 ZNF554 GIGYF1 JAM2 LGALS4 ARMCX3 ELMO2 ITSN2 PPP2R1B RETREG2 PCCA OLFML1 LRRC14 PI4KA MEAF6 CARS2 ARB2A WDR81 KLHDC4 NDUFS2 POLA2 STAB1 RBM12B NDUFB3 SLC31A1 KNSTRN BBX UQCRC2 DHRS4 NKIRAS2 ZNF771 RNF44 GOT1 MGAT4B DVL3 COG1 MTHFD1L SERINC1 SLC43A2 ITPA DAB2IP TAMALIN CDK9 CDK5 ATP5F1B POPDC3 ITGB6 MYC GLTP PARP16 DAGLB TGFBRAP1 SLC35D4 TMEM126A KLF15 APOLD1 MRPL18 ACADSB SLC4A7 ALDH7A1 IKBKG ANKRD12 TFB2M MUSTN1 CLOCK SLC16A6 NUP155 BMP2K NAT10 PUF60 FBN1 PDHB TUSC2 RAI1 TOMM20 MADD SUCLA2 TMEM131 ANKIB1 GPAT4 TRAF3 ANKRD1 CNDP2 CLTA RBM5 UCK2 NUDT12 SSU72 MTR HERPUD2 GOSR1 GARRE1 DDX54 TRAP1 ADGRA3 MOCS1 IGSF8 GPX3 STAT5A ADPRS PCNX3 NDUFA12 SH2D3C HACL1 POLR1E TARS1 ARHGAP10 EIF5A PRR33 NAXD SLTM CS BCL7B LRRN2 PGP USF2 GPAA1 ACSL1 ZNF34 MYCBP2 CAVIN3 SCAMP4 CORO6 AARS1 TANK NEDD4L DHRS7B ACSL4 DYNC2I2 LIPE WWC3 SQOR RALGAPA2 TMEM43 SEC22B ERBIN ENOPH1 PLCB3 INTS9 CDK17 FGF1 PPM1M QTMAN RBM39 ITGB1 TSC2 MORC3 ATPAF1 DDX41 ING2 ARID5A IRAG1 ARCN1 DOLPP1 ACOX3 GFM2 SLC22A5 HIF1A PHIP DNAJC10 DFFB BSDC1 HGSNAT CXCL3 CISD1 SF3B1 CEP104 MYD88 CANT1 NR4A1 PMM2 SYNPO2 SF3A1 CNKSR2 SPP1 SRRM2 MCRIP2 SUGP2 ZNF384 JCAD USP40 LAMP1 VPS39 TMEM219 NDUFC1 SPAG9 RAB3GAP1 ALDH16A1 ACTN2 MRPL44 TSC1 USP14 COQ5 RORA EGFL7 STK36 ATG13 WTAP GEM SMNDC1 PUS7 CD34 C1R HDAC9 B4GAT1 TSPAN31 ANKRD39 ZFAND1 COX6B1 LIFR UBE2D1 PRKCSH GOSR2 XIRP2 JAK1 CIAO1 CCPG1 PDHX DNAJA2 COX7A1 MRPL34 LRRC2 RBM23 WAC TMEM138 BLOC1S2 ATP11A ZNF691 FAM151B HGS ITGA1 YIPF7 CCP110 CDADC1 ABLIM1 B3GALNT2 EMILIN1 STK40 CREB5 MAF EME1 SLC25A4 ZNF106 SHROOM3 SRPK1 A2M TRARG1 RHBDF2 DNAJC5 SFRP5 DLC1 NEURL4 LOXL1 ATP5PF USP19 MRPL35 RNF167 TMUB2 EDC4 COMMD9 SPRYD4 SRL ATP5F1D SLMAP UBE2K MET LMTK2 POLH RSF1 DBNDD1 AKR1B1 COQ3 INPP5K FABP4 TEX261 GPR27 HERC3 DCHS1 PCOLCE2 NDRG3 FRZB RPL3 TNRC6A ATP5PB TRPM7 KDR UCK1 TMEM120B COL8A1 PGS1 SIX2 DHX30 LRPPRC MPDZ EP400 MKRN2 SLX4 SLC41A1 ERF MCRS1 SMAD1 PPARGC1B CBFA2T3 SPRYD7 CLCN7 HINFP ABCA10 ADAM15 PYCR2 RANBP6 ZNF319 MDM2 COQ9 CD46 SIN3A NUCLEOLIN WNK2 USP30 MUL1 DPP3 AP4S1 ALPK2 MPV17 KPNA1 PDK4 TJAP1 TM6SF1 HIBCH ZFP36L2 NCS1 ING4 SSH1 KDM6A NSMAF SGK1 SACK1H MACF1 HPCAL1 CLK4 ITPRIP PTGES2 HEXA POLR2E ASB5 TXNRD2 SPARCL1 OSBPL8 MLLT3 ATG16L1 TFE3 DUSP22 AFG3L2 HEYL UBE2O ARPP19 SAFB KIAA0930 ST6GALNAC2 RAB3B KGD4 ACADM MRPL53 TMEM192 BRPF3 ZC3H3 CBL SUCLG1 NDUFB6 FNBP1L PPIP5K2 VAC14 ZSCAN30 GCNT4 SORT1 PLIN1 ZNF385A BAHCC1 EHMT2 NCOA2 MTHFR C1QBP AASS SCYL3 DNAJC24 NEU3 ABCC10 RBM25 RNASE4 ZNF79 TSKU RCAN1 CAMSAP1 OPA1 SEC31A TMEM143 MEAK7 PRDX3 SNX2 TP53 ATP5MG MLIP CHD8 VPS18 ETS1 SMIM7 CSK PPM1K NAB1 TOMM5 IFT54 SDHAF2 UQCRQ NEURL2 MICALL1 ITGA6 ARSG GGNBP2 ECE2 GMPS DAAM2 MON1B
Column: 12864_2020_6520_MOESM7_ESM.xls-Additional_file_7-DEG_Genes
Caption: A total of 8**7**  Additional file 7. List of DEG and expressed genes. A list of 1352 genes considered as DEG genes for meat quality in the present analysis, and 8799 genes identified as expressed in longissimus dorsi muscle in a multibreed Angus-Brahman herd

Genes (10): NUCB2 ALAD ZNF804A OR13F1 RNF20 VWC2 SYT14 PKHD1L1 DNAH7 PDE9A
Column: 12864_2020_6520_MOESM4_ESM.xls-Additional_file_4-Master_regulator
Caption: remaining three master regulators were not evident. A total of 231 genes (Additional file **4**)  Additional file 4. List of 231 regulated genes and their respective splicing master regulators identified by the sQTL association mapping. The sQTL mapping was performed in longissimus dorsi muscle sampled from a multibreed Angus-Brahman herd. SNP information about 112,042 markers and expression data from 87,770 exons (8467 genes) were included in the association assay

Genes (221): MAST4 PTPN4 MYO18A PHKB DES AGTPBP1 ARL2 TRIM54 COPB1 MON2 PLPBP CAP2 ACTN3 NCKAP1 UQCRC1 PGAM2 UGP2 COMMD1 AMY2B USP7 GPI PRPF6 IPO13 USP38 ALAS1 SLC25A25 EIF3A MINDY2 SPPL2A ATXN10 EIF5 MYOM1 TNPO3 GMPS SHMT2 CLASP2 USP24 MRPS18B CDH15 DCAF10 R3HDM2 FAM168B RERE MKNK2 POLR2A PIK3R1 AZIN1 KIF5B WAPL WNK1 SMCHD1 AGL KPNA4 SPEG LRRC39 CS PRKAA1 RDX ARHGAP35 NUP98 SEL1L EIF4B PPP2R5A SORBS1 ELOA OXNAD1 EIF4G2 USP13 NAP1L4 UBE4B ENO3 CSE1L CSNK1A1 ZFP91 IREB2 ATP2A1 SIRT2 IVNS1ABP PSMD12 KCNQ5 IPO11 LMCD1 GOT1 VCP NEB DYSF CAPZA2 MRPS30 ADCY2 RPS2 SMG1 KBTBD12 PAIP2 EIF3E KLHDC3 PSMD2 MAPKAPK2 GEMIN5 TMEM234 PCNA WDTC1 ATP2A2 PSMC3 SCYL2 CSDE1 PEBP1 DYRK1B HADHA TTN ARIH2 FXR1 TNNC2 CHD7 DDA1 OPA1 AHCYL2 KPNA3 NAA15 MYO18B ROCK1 ALCAM PERM1 SNX13 ST3GAL6 MYBPC1 KCNN3 SMDT1 MRPS27 SVIL CUL2 MYH2 OGA NDUFV1 GOT2 ACTA1 SETD1A PPM1B TMOD4 KPNB1 DST ACADVL CAPN3 ROCK2 CLIP1 ACO2 HBP1 GPD1 RYR1 RPIA USP34 MEGF8 TPI1 DCAF11 SLC38A2 HERC4 BIN1 ZC3H7A SAMD4A PPP3CC PHKG1 MTFR1L EEF2 YY1 UNC45B IGF2R SNTB1 RAB3GAP1 HSPA4 SOS2 IDE NEK9 TNIP1 NRAP WNK2 ARID1B CFL2 EEF1A2 ST13 JAK1 MYH1 PPP1R3A PFKM IBTK MYOM3 BLMH PHYH RPL22L1 DOT1L PSMC6 POLK EEF2K MYH7 MYOM2 ACSS2 OSGEPL1 MRGBP OGDH TTC3 ECPAS RORA TAX1BP1 ALPK3 LONP2 UBR3 TACC2 ACTN2 ZC3H3 SF3B1 EIF3I USP47 CCT4 CAND1 ZFC3H1 SIRT1 KIF1B SNX2 TMEM131 RPLP1 PGM1 EWSR1 VPS45
Column: 12864_2020_6520_MOESM4_ESM.xls-Additional_file_4-Regulated_gene

Genes (567): CDK5RAP2 SEC23IP CFLAR TOPBP1 DCP1B IGF2 SRPK1 USF2 HMGN2 MYLK HSD17B4 PPP3R1 DGAT1 DENND4C PCF11 TMEM140 HTATSF1 PCSK7 TFPT LRPAP1 STAMBP ZFAT CAPZA2 MLEC RCC1L NAXD ARRB1 HTT FNDC3A SNED1 CNRIP1 DST TPPP3 YTHDC1 ACSS2 PPP1R16B PXK RPS27L NAPG SLC9D1 TMEM141 SF1 MTF2 TRAF3 PSMC6 CAPZB HDHD3 CRKL TRNT1 RAPSN CNOT7 DHRS7C BCLAF1 CADM1 WSB1 YPEL3 CIAO2B KLHL23 NES TRIM28 KDM6B STAB1 RNF149 AGPS ZNF189 CYTH3 ZNF575 SETD7 TBC1D5 NRP1 BFAR KHSRP U2AF1 N4BP2 ASS1 RBM22 TBL1XR1 SPCS2 PKIA SPRED1 SIAH1 ZNF839 ZFAND4 MRPS28 PYCR3 UCP3 RBM25 ZSCAN29 PSMB4 RBX1 TAF1C DUSP15 SQOR TUBA1B TARBP1 JUP MRTFA ANKRD40 DAZAP2 SIDT2 VARS2 DTNA RHEB APOBEC2 RTF2 POLR2I FNDC3B ACTA2 SEMA6A NXF1 ATP2C1 HSPA12A HDHD5 TBC1D20 ARPP21 KCTD18 TSG101 ZRANB3 PMS1 PPP1R3A PPP1CB MON2 NBN PSMD5 PGRMC2 SSBP3 CHMP3 LBX1 CYP2U1 SPRYD3 SPECC1L ANAPC11 NCDN MTUS1 LRP12 ZDHHC13 FUBP3 GPX8 BCL2 POLR2A NGLY1 TMCC1 MRPL30 CBFA2T2 SOAT1 SMOC1 RBFA DCAF17 HDDC2 IFRD2 HPS4 RHOQ KDM4C RRP15 TRIO LRRC20 TDG FER COG5 INTS3 PPP2R5E ASNSD1 RAF1 MTG1 ITFG1 DDO KCTD5 ADPRHL1 UNKL LSM2 FOCAD FBXO42 PURA CEACAM1 HSPB3 LMO7 SLC25A13 GPN3 TMX2 DCTN5 CRY2 SECISBP2 AP4M1 KLHL25 ALDH7A1 GRK2 BCAR1 UHRF2 SH3BP4 ZNF746 NAA16 SREK1IP1 USP53 VTI1A DUSP14 ABRAXAS1 PEX26 SEPHS2 SLC35A1 CIAO1 CCNY USP37 ITIH5 CSTF1 SLC25A30 FHOD1 DACT1 ABL1 KRCC1 SNX2 ACTA1 SLC41A1 FAM177A1 ABCA9 ITPRIPL1 PPP2R5C MRPL1 MDM4 L3MBTL3 MED13L PCNA ARL6IP5 ELP3 SURF6 ZYG11B DHX57 KLC4 ZMAT2 AIMP2 SMIM8 NTAN1 SGCB UBE3C PHF11 FKBP1A HINFP TMEM59 HELZ SGO2 MRPL44 CLIP4 MAP3K11 ADAM10 TP53BP1 NDUFB7 LSM8 ZKSCAN5 POM121C CIAPIN1 CDC40 NKAIN1 OAF RBM48 RNF135 TRAPPC5 PLEKHA8 AP2S1 PEX11G MAF SFPQ ARHGAP19 FAM13A GCNT4 FBL ATP6V0D1 GTPBP1 SYMPK DDX55 HSPG2 DHX29 CCDC61 MLF2 PRMT7 NDUFA9 PDE4A TNKS YTHDF2 CPSF2 PLEKHG3 RNF20 PDE1B RPS19BP1 PDE4D ETAA1 EIF3G CHST10 EIF3I SLC35H1 ARF4 MYO19 POLR2C NUP93 WASHC4 SLC35D1 NUDT12 P2RY2 PITHD1 JAM3 RACK1 SLBP MRPL22 CEP104 MCM3AP KCTD20 RTN3 EXOSC1 SLC44A1 CHMP4C SMC3 HPCAL1 MRPS10 CKM HNRNPUL1 FHL3 NNAT ZNF212 COX19 CKAP4 RAB29 CACNA1H ATL3 KANK1 ATXN2 SERINC1 EIF2AK4 MBD4 ZNF358 MTMR14 KATNB1 POFUT1 ZBTB5 CAVIN1 TTF1 TASOR2 CLP1 ARHGEF17 IMMP1L FKBP15 EYA3 ZNHIT1 PSMD11 SLC25A12 MGAT1 CYFIP1 MAP2K2 GSK3A LGI4 PHF1 ASAP1 NDST1 TMEM43 PARP2 SELENON SLC15A4 SKAP2 NPEPL1 HDGFL2 ANXA5 ARHGAP29 AKAP12 LRRC39 MTCL2 ITPR2 FAM53B PARG ABI1 NCS1 ATP2A1 NUTF2 ZCCHC8 MTERF3 THAP1 MRM1 KATNA1 ANKRD49 HABP4 DRG1 FRG1 TP53INP1 DCUN1D5 INTS7 DHDH SAT2 TRPT1 CES2 CA3 PSMB3 AP1B1 PODN SIX4 SYS1 LMAN2L IRGQ SEH1L SEMA6C STX6 CDK5RAP3 GUK1 EPC1 RFX2 P4HB DNAJB4 FAM217B EWSR1 TUBB6 UAP1 SNRPG BAZ1B GCSH SETD4 NFKB2 SOD3 MIB2 IDI1 SOD2 ANAPC7 TAF13 ZNF696 CRAMP1 VPS26A MAFK MMP2 IMPDH1 DHCR7 PINK1 WDR37 ATP6V0E1 LRRN4CL TTL CROCC KPNA2 WASL WIPF1 ENSA OSBP CPPED1 COL6A3 URB1 SMTNL1 BTG2 STRADB MAD1L1 NET1 PANK1 CCNJ KTI12 KIFAP3 SCAF4 HIBADH TMED2 APEH CCL25 PCID2 TRIM36 FANCE ARFIP1 IKBKB ITSN1 PWP1 RBBP5 TANGO2 CCNDBP1 LONP2 LAMB2 ENO1 GYS1 SLC52A2 CEP170 SYNE1 PDP1 PELI1 TP53 DOK7 PHPT1 TJP1 UCKL1 CAND1 TRIM63 PUM1 TPST2 XAB2 MON1B TSLIG3A CSNK2B NDRG3 GPR155 TSPAN3 GDI2 KLC1 INTS12 TP53RK COX11 PLCL2 PKD2 CDH4 TXNDC12 BUD23 ZFR GTF3A CEP164 TPD52L2 C2CD2 FBXO6 TATDN1 DENND1A ATG7 FAM78A HSP90AA1 APCDD1 FBXO8 UBR3 DCP1A ADAP1 LGALS4 MEAK7 UBR7 CETN3 IWS1 MET VPS37A EHD2 MED15 BNIP3L EFHD1 SURF2 LIMS1 TRPM7 RBKS DGKQ CRELD1 RABGGTB NCBP1 MANBAL TOMM40L ANKRD16 VPS36 CREB3L2 IFNAR1 ABCF3 THBS1 NELFE GRK5 KLHL31 SUB1 MGAT2 GPAM IFNGR1 IL17RC KLF6 MAPKAPK3 METTL3 ARHGAP12 MICU1 TMX4 SFXN4 MRPL16 BAIAP2 ZDHHC5 KLHDC10 JMJD4 CNOT10 TBX3 UBE2D2 PLAAT3 XDH PSMA5 ACBD5
Column: 12864_2020_6520_MOESM1_ESM.xls-Additional_file_1-Unnamed_1
Caption: A total of 868 cis and **1**  Additional file 1. Cis eQTL and sQTL effects identified in longissimus dorsi muscle sampled from a multibreed Angus-Brahman herd. SNP information about 112,042 markers and expression data from 8588 genes and 87,770 exons from 8467 genes were included in the association assay. Out of the 8588 genes included, expression of 1352 loci was previously identified as related to meat quality traits and denoted as DEG genes

Genes (1107): CEP104 FBXO38 CYB5D2 ACAD8 MCRS1 DCP1B PLA2G7 CCNI DMPK SMG5 ANKFY1 WDR4 ENPP1 VARS2 DLD MRE11 PCF11 CFB CCAR2 GNB2 ATP1A2 EFR3A NUCB2 TRRAP RPS15A RXRB ZFYVE1 HDAC7 CSAD EIF2B3 CIAO3 SEC14L1 RNF25 ACIN1 ELMO2 INTS14 ALDH4A1 NOTCH1 NIPBL SCPEP1 SNX5 ANO6 PNN ABCC10 MAPK1 AKAP9 GRPEL1 ANKRD17 ACOX1 PRDM4 RACGAP1 GFPT2 ACAP3 SON SF3A1 MAPRE2 SMARCC1 CYTH2 ABCC1 MAEA MED17 UBAC2 NUCLEOLIN COL5A3 CAPN1 POGZ SIAH2 AGL CHD8 TUT1 ENTPD6 TGFBR1 GALC MAP3K3 DNAJB2 ASH2L PRRC2A APLP2 CLCN7 TTN CCDC138 MED29 EZH1 OLFML1 ATRN RSPRY1 PDIA4 ABI3BP CTC1 VIPAS39 LARS2 NEDD4 FNDC3A UBL7 CLIP1 ZNF140 TMEM182 BRMS1 RPS20 INTS6 NEK3 VPS50 RNF41 CEP57 ST3GAL6 PPP1R10 RNASEH2A SIRT7 B3GAT3 ITFG2 HNRNPA2B1 FBL WNK1 MPDU1 YTHDF1 TYW1 KAT7 NHERF2 MAP4K4 THUMPD3 MMP14 ZZEF1 SURF2 MARK2 THOC6 PNPLA6 SH3GLB2 KIAA0319L NFIC COL6A3 ILF3 SRSF7 TMTC1 OTUD3 PLEKHA1 ATP6V1C1 MEAK7 EBF1 NLRC5 SRSF5 PRR14L PUM2 FBLN2 ITPR2 TMEM167A EDF1 PSMA4 STXBP3 HAUS1 SMIM7 ATP2B4 SYNRG FKBP15 GPN3 SWAP70 TNPO1 COPS8 IP6K1 AGO4 AKAP8L SPTAN1 RAPSN ZNF592 MCM3 UBA7 APMAP INPP5B GPSM2 SRPK2 VCP LRIG1 BICRA RBM42 PDCD2L RAB11FIP3 NEK4 SEC31B LGALS3BP RAB3GAP1 DPH2 MTFMT XPO6 KIF1C ESRRB GIT2 MYCBP2 NHP2 XAB2 NFATC2IP SART3 AHCYL1 MCM3AP MED7 ACACB TOMM34 GRN RFC1 COPB2 ARHGAP23 ITGAE UBAP2L ECH1 FARP1 ABHD4 NOL11 GIGYF2 RALGAPB MTMR6 AHCTF1 AFF1 NAA25 CRYBG3 MTBP TTC7B IGSF8 SRF IFNGR2 TMEM43 ZKSCAN5 SLC35B1 RRP8 MYOM3 SAMD4B PYCR2 RFNG SLC44A2 MRPS10 ELP2 MPND TESK1 CHERP MACROD1 BCKDHA HECTD4 MED13 METTL14 ASAH1 PLRG1 DYNC1H1 TYK2 DCUN1D5 C4A FAM76A FAM13A PTGR2 NFIX TTC4 GPT PIH1D1 KIF13A NFAT5 DDX10 ZNF746 LRP11 GRAMD1A EMC9 MAST2 ATG16L2 STX12 TBC1D22A RTN4 WDR11 PSME4 WDR91 HPS5 COQ3 PDCD6IP ZNF583 PDE3B ACTN1 UBAC1 TIMM22 BRAT1 RASA1 UBE4B ZSWIM4 PTPN11 BRD8 ANAPC1 SLC9A2 RUNX1 FLOT1 MAP4K3 ITM2C UNG GIGYF1 CHFR PEX11B RBM4 FBXL5 ECSIT ASAP1 RPL27 CD164 SNX13 DOT1L FNBP4 VPS8 EXOSC10 DOP1A EOGT SYMPK FBN1 ZNF319 ISCU AKAP11 MRRF INPP4A ERCC3 TRIP11 METAP1 UBE2Q1 POMT2 GNG7 SYNE1 ITGB1 MPHOSPH9 RPS6KA4 SEC13 EAPP SEPHS1 IL1R1 GPD2 TRIM68 TAF6 SMC5 USP34 TGM2 DHX38 INO80E SLC12A2 MIPEP METAP2 SRSF6 RNF157 XRN1 SF3A2 CREBRF TSR3 HSF1 RPL3 SRRT MACF1 MTMR4 SLC25A51 COL12A1 MFAP3 PLEKHH3 PRKCE AP1G1 NOP2 LVRN ID2 SUPT5H MLF1 TRIM28 MTMR10 TRAFD1 CPED1 UFSP2 TCEA1 TOP3B DNAJC2 UBE2S CTNNBL1 DNPH1 ZNF106 SDAD1 CTSA ALDH18A1 MBP DPP9 GCN1 GRSF1 MSRA SSR1 EFTUD2 AGAP1 MYBPC1 LRRC2 CCZ1 NUDCD1 CRLF3 NUP98 KMT2B PTPN3 MED15 AQR RPS24 ACAD11 LRRC42 HABP4 ERC1 CNST POLR1C DAGLB MIB2 ZNF839 OS9 ZNF667 ZFPL1 USP28 R3HCC1L MMS19 VTI1A RBBP8 CARS2 DMAC2 SEC16A RPL18A ZNF526 CTU2 PARP11 PELI3 IKZF5 PFN2 SEC61B BCL2L12 USP24 AOX1 ADCY9 CLNS1A TIMP2 ANKHD1 TEP1 MYOM2 ARFGAP1 PKD1 CIAO1 NUDC CRTC1 MYH4 PCGF3 MTG1 ANKRD1 PIEZO1 TRIP12 PPP1R12C GART HIF1A MRPS31 SKAP2 KDM5B MRTFA PDCD11 CCDC15 PARP2 JAK1 ROCK2 FN1 CHMP2B CREBBP PEX19 XPOT TAPBPL CABLES2 HMG20B ZFP36L1 MROH1 CCDC6 WDR37 ALS2 UFM1 GADL1 TCHP KMT2D IPO13 PHC1 TCOF1 AP3D1 GLG1 UBR3 ZFHX2 GABBR1 EVL DDX49 DNM2 KCNT1 SLC31A2 SRP54 ABCB8 VARS1 DHX9 MEF2C ZNF2 MRPL38 BCL2L13 ACLY UEVLD HCLS1 DCUN1D4 RRP9 EFCAB14 VWA8 NECAP2 IGF1R ATP2B2 DLC1 SETD5 COL4A2 PPP2R5E ERBIN PSMC3 DAP3 DPP8 XPA PCIF1 GTF2A1 CUL9 UBE2G2 MLH3 TNPO2 USP20 EHBP1L1 ADAM33 LENG8 WWP2 TUBGCP3 IRF1 MECR CLASRP DOCK9 NBR1 COL3A1 EIF4G3 BMP2K BMS1 TUBGCP4 ELF1 INCENP PPARA MED24 RPLP0 PCNX3 R3HDM1 WDR12 RARS2 USB1 SPAG9 MTCH2 PRR14 MDN1 SGSM3 PDPK1 MFSD11 ZER1 AGA AHSA1 RBM34 RCE1 ITPR1 GLRX3 PICK1 SLC25A10 SLC25A12 GHR RBSN VEZT POLK SCN1B TTC28 ZC3H4 USP25 MLST8 SETD6 GLTP DECR1 METTL23 RXYLT1 RTCB PPP1CB SRRM2 KIFAP3 CS SRPK1 ADAR COL15A1 CNOT3 KDM4A ZBTB5 MXRA8 VPS37A DPP3 SLC12A7 NAIF1 WDR83 SLC5A6 CSRNP2 ABLIM3 COL4A1 PDXK HDGFL2 ELMO1 SMU1 HAT1 TLN1 NUCB1 DIS3L NEURL4 ARID4A MSL1 DNAJC15 RPS6KA2 ZNF770 TNIK NOP53 CNN3 GCDH STK11IP PREP TCEA2 MAP3K12 BBS5 HOMER2 BMPR2 LLGL1 MAST4 CASC3 TNRC6C HSD17B4 CMPK1 IPO4 ARAP1 WHR1 ST8SIA5 PIP5K1A NUPR1 SIAE LRP1 DNTTIP2 NDUFV3 EYA4 PPP1R13B PKN3 CRACD BLTP2 TOPBP1 ZDHHC17 SLF2 TENT4A CEP170 PITPNB SLC12A6 USP30 ELAVL1 MRPL11 DHX32 IRF2 TBC1D4 FIBP ZNF692 ZNF317 RBCK1 APBB1 RDH13 VPS33B CACNA1H NOTCH2 ME1 HIP1R PLAU GSTZ1 TUBB BAG6 GAS6 ZNF395 STT3B PRELID3B MTF2 UBE4A NCAM1 DDX6 HIBCH PLA2R1 CAV3 RHBDF1 ABL1 ATG2A MED6 CRCP SZT2 TEK SLC7A1 FBRSL1 COL1A1 TSC2 YARS1 PI4KA RBAK CCDC17 RABAC1 CCT4 DDX39B FLOT2 C1R GTF2E1 MRPL50 HACD3 KIF1B TMCO6 DONSON PPIH TIMM23 BRAF PIK3C2A DENND4A NR2C2 CYB5R3 PPP4C CLUH DUSP7 SMUG1 TFCP2 CSK NHLRC2 RUSC1 BUD13 LATS2 TULP4 NEO1 RUVBL1 HSF4 UTRN FRMD4A CAMK2A ZNF184 ATP6V1H UVRAG MAPKAPK3 SMYD5 ADAMTS20 ZMAT5 KIDINS220 PABPC4 ANKRD23 TTC13 RNF187 LDHB ZBTB12 PXN AUP1 PLCB3 CLIC1 TPPP2 PPP2R5D MED28 FEN1 PIK3CB GSK3A TTC9 TRAM2 EIF3CL HADH CHURC1 MAP3K1 MBOAT7 USP13 HNRNPLL DHPS NPR2 TP53BP2 TXNDC11 CIDEC LTBP3 CHRNA3 CNBP ADAMTSL4 NEMF RNLS IDUA CDH15 NOL8 ITSN1 MTFR1L MTIF2 R3HDM2 TMOD4 ECPAS MAP3K10 KANSL2 SPATA7 GNPTG ABCF2 SYNE3 TMEM14C SEMA3B ABHD13 WNK2 STX5 LRRC8A SUGP1 UTP6 TOGARAM1 WDR47 TSG101 CARM1 DFFA TMEM120A MORF4L1 SETD2 RNF121 FBXO9 SNX25 CLCN1 TANC2 ZMIZ1 PHLDB1 RERE LRRCC1 INTS9 ZDHHC14 VPS13D CNPY2 HERC2 LRWD1 SRP68 CTSS E4F1 KLHL27 COLGALT1 LIMS1 ARL16 CDAN1 DIABLO RNF123 SLC20A1 SETDB1 DPY19L4 FGFR1OP2 ZFR VPS52 CAP1 STOML2 ADPGK SLC35A1 PDE1B THG1L GON4L YLPM1 SAMD11 USP32 TLE5 PSMD12 RASA4B CFLAR TBC1D23 KCTD13 MRPL10 EIF4E2 GTF2H1 LAMA4 TMSB10 BNIP1 MYO18A LYPLA2 TECR NOB1 GOLGA1 FAM114A1 DES TOR1A TARBP2 TEX264 SLC25A1 SLC16A6 GAK SNTB2 SNAPC4 ANKRD46 SPTB CAPRIN1 MON1B VPS45 SLC7A8 FNTA MRPL39 DUSP16 SPTBN1 HACL1 ABCA9 PTPN14 EPB41L4A POLR1A LSP1 IMMP1L ZSCAN29 RALGAPA1 GLE1 METTL16 KLHL33 TOR1AIP2 PCGF1 ALS2CL ORC2 PRPF6 PDE2A TPR MADD PRXL2C TTLL3 XRN2 IRAK4 ELOVL1 OAF MPI PPAT CHCHD10 YIPF5 TNS1 FAM120A ENO1 LIMK2 TTLL12 GCLM JUP HNRNPR SLC35D1 PANK4 GSPT1 SH3BP2 NUP107 PPP3CA WDTC1 STK38L RAVER1 MKLN1 ZBTB1 CIRBP ZBTB17 SCUBE2 SLC44A1 YIF1A RANBP2 PCM1 TMEM38A SLC2A3 ARSG RIC1 MYADM PLAT SEC61A1 KLHL11 PIGT FTSJ3 PALB2 KCTD5 TSC1 PLCD4 PER1 NFU1 UBQLN4 SEC24B ZNF358 ADARB1 SCYL2 MTF1 RNF115 RPP14 MYH7B SRCAP DENND2A NT5C2 PDE4C MAPKAP1 MRPL30 F11R ST3GAL3 RAB35 FAM193A WDR77 MRPL16 PCNT UBR4 DHX40 TUBGCP5 KLC4 MCOLN1 WIPF2 QRICH1 NFX1 AGRN ITGA3 YJU2 ATP6V0D1 EIF3L WASF2 SKIC3 ATP6V0B COBL ZYG11B STEAP3 POLRMT SPG11 ACY1 USP36 DNMT1 PHF20 NCS1 HELZ BAHD1 RAB40C BTRC ABCA3 SIPA1 ASB1 PYGM PPME1 SUGP2 SNX9 FAM219A FASN TMEM209 SRFBP1 LMNB2 TRMT2A CC2D1A STAT6 CDK8 PSMC4 WBP2 PRELID3A RXRA NSMAF HGS ECE1 UNC119B ZNF784 SFPQ DCAF11 SCP2 HSP90B1 P2RY2 SYNE2 PLXNA2 SPAST PLOD3 AEBP1 HSPG2 NASP RGL2 KANSL1 ARNT DGAT2 DTX2 YTHDC2 PRUNE1 PADI2 AP4M1 MZT2B TAF3 NAV2 POLG MED13L HDAC11 PHF14 RRP1B SNX18 ZNF219 GTF3C5 TP53 TWSG1 TRIOBP ALDH16A1 MTREX NXF1 ARF6 SCFD1 ABCC9 RAB2B EIF4A3 ANK2 CSF1R PALMD NHEJ1 LIMCH1 CTSZ PPIL4 SPINT2 PLIN1 CSE1L SLC4A2 ATP11B UHMK1 MICALL1 ACACA UBXN4 LRPPRC STK36 MORC2 NPC1 AMDHD2 ANXA11 DLG5 RASIP1 SMC3 P3H4 FAT1 ADAT1 DNAJC10 GTF3C1 HIP1 COX7A1 MAP1B BRD7 MLLT10 ALPK3 EHMT1
Column: 12864_2020_6520_MOESM1_ESM.xls-Additional_file_1-Unnamed_7

Genes (24): TM4SF1 ADGRV1 RUNX1T1 OR13F1 FAT4 ZNF804A KRT7 PAX8 ODAD4 PCGF5 CSAD PDE8B KCNU1 GAD1 NTF3 PSD4 ALAD KLK4 KDM4A SIPA1L2 MYH14 OR4S1 TOR1AIP1 ZNF445
Column: 12864_2020_6520_MOESM2_ESM.xls-Additional_file_2-Master_regulator
Caption: Twenty-seven SNPs (Table 1) distributed in **2**  Additional file 2. List of 674 regulated genes and their respective expression master regulator identified by the eQTL association mapping. The eQTL mapping was performed in longissimus dorsi muscle sampled from a multibreed Angus-Brahman herd. SNP information about 112,042 markers and expression data from 8588 genes were included in the association assay

Genes (631): ASNSD1 TNNI2 ZNF398 PPP3CA SETD2 CAPN15 HYCC1 KLHL38 RRAS IPO7 NDUFC2 DGKD MYH1 KYAT3 MAGI1 FBRSL1 SPTAN1 ZMYM4 ERRFI1 PDZD8 DLK2 CAVIN3 NR2C2AP SLC39A14 ANP32E KCTD20 PAIP1 RREB1 METAP2 PLA2G15 LOX LRCH1 KCTD13 METTL1 CEMIP2 POPDC1 CDK17 SULT1A1 CBFA2T2 KCTD9 INIP PWP2 VIM TRAFD1 CUL1 ING3 RWDD4 EIPR1 FAM168A WFDC1 USP28 ACTA1 KCNJ11 PMS2 CCT2 RRP15 HOXC10 COX5A NUDCD3 TMEM145 HIPK1 WNT9A NFYA DNAJA2 ATP5F1D SRCAP GRWD1 CCDC71 NDUFV1 KPNA4 SLC15A4 RPRD1A TYK2 CECR2 CTR9 RRS1 MAP4K3 FBXO30 FAM219B MAP2K7 MACO1 NT5C3B COQ8A NFKB2 KEAP1 GALNT7 NRF1 LRRC42 ANKRD49 KIF3B POM121C ID2 MIDN KCNJ12 ATP5PB AGL ARID4A SNX33 RCOR1 PTGES2 RABGGTA TFDP2 WWC2 MAEA KLHL26 ABTB2 PRDX3 MOCS2 TLNRD1 FRAT2 PPP1R21 FBRS CYB5R1 TSEN54 KIAA0753 MESD FRZB NCOA5 NDUFS8 SPIN1 YWHAZ ITCH ZNHIT6 SERPINB1 ZYG11B RTN4 CCNYL1 SMYD2 COPS3 GPD1 RBBP6 CTPS1 PAF1 RHOB RPL3 MRPS25 SCN1B TPM1 NFAT5 PES1 FASTKD4 SLC1A4 MAPRE3 CNOT12 MSANTD4 PLK2 DHDH RELA EIF5 CAMTA2 HHATL TEPSIN BPGM CPEB2 RANBP6 NDUFS3 SIAH1 XPOT ZRANB1 ATP5PO GIPC2 USP30 PPP1R3C NDRG1 MTREX PIP4P1 RNF111 CPNE3 ANKRD52 PRC1 RAPGEF1 HNRNPM DAPK3 PPP4R3B RSRP1 SPSB1 SRSF10 SOX6 XRN1 RGS5 GCLC BRD8 RNF122 MTFR1 MIEF2 KAT6A JRK PGM2 FRY MLF1 ZKSCAN5 CDK5RAP1 SBNO2 ADNP NUFIP2 HAUS5 SLC25A3 CASQ1 TIPRL ATXN2L NXF1 MYOZ1 EEF1AKMT1 NRIP1 NDUFS7 TBL2 TPX2 P2RX6 GGPS1 NOS1 ZNF646 SLC30A1 CLCC1 DCST2 SPPL2A PYGM IMPA2 SERTAD1 DAB2IP MYL1 YTHDF2 PGM1 PPP1R3A ACTB FAM53C POLR2B SLC25A15 TENT5B ATP5F1A IER2 RAP2B MYL3 BMP2K CSRNP2 ANO6 MYOZ3 GAS2L1 PEG10 PLIN4 SUDS3 PTTG1IP USPL1 ATXN7L3 MRPL21 ATP2B2 PNPLA8 UBA3 NAGA RBM14 KIF1B NDUFB9 MACF1 HSF4 NOL11 CABLES2 GLO1 RAP1B UCK2 AKAP10 DEGS1 LDHA NICN1 CDKN2AIP TENT4A YWHAQ ATOX1 NOC3L CTNNB1 ZBTB2 LCLAT1 HMGCR UQCRC1 PRR33 UHMK1 CAND1 ENO3 PPP2CB ATP6V1B2 KHSRP MPDZ RND3 KLHL31 SQOR PTPN11 ATE1 SERTAD2 DHX36 MSI2 TAF6 MCM6 FEM1C GIT2 PLN KDM3A BNIP2 KDM5B CYFIP1 ALDOA ABLIM1 ZBTB44 ROCK2 GNL3 ITGB5 TMEM165 PLA2G12A BTG1 LMNA HMCN1 ERO1A SUPT4H1 SOAT1 GSK3A MYH9 TBPL1 PLAGL1 ZNF7 DUSP14 WDR45B NOLC1 AATF MSL2 TRIP10 DDX6 IBTK MARVELD1 CAMK2A HSF2 GMEB1 ANXA1 RCOR3 VIPAS39 VASN BRPF1 CAB39 CPSF7 ABI1 AEBP1 EPC1 UTP4 BCL7C ETV3 ADK TRIM24 ANKRD23 PKM KCMF1 ZBTB35 TEX2 BAIAP2 CHSY1 COQ9 GALNT15 TSC22D2 RYBP SEC63 MYH2 CCAR2 BLOC1S6 WIPF2 IFT38 TUBGCP4 SPEG MPRIP MDN1 SIRT1 KPNA2 NIPA2 UBE2V1 CD2AP GTF2F2 ZNF783 EDEM1 CNNM4 OSR2 SUCLA2 MYL11 RIC1 ZNF800 TRIM36 GMPPB SF3B4 CNTFR ATP5F1B PATL1 TWSG1 RYR1 ITGB6 NEXN HOXA10 WWP1 ARPC1A GOLGB1 CYLD SLC9A5 XPO5 SUSD6 ZNF189 MRTFA CHCHD2 PPP1R1A SUCLG1 RABL3 CTDP1 LPIN2 NPEPPS DDX21 WDR43 TMCC1 PDIA4 IDH3A SLBP PINX1 GTPBP4 XAB2 MMP14 SH2B3 MUL1 TRIM11 PFKL TIMM23 KLHL11 TECR SNIP1 NEDD1 LYPLA2 TRAF3 GPI STT3B TAF1D OTULIN KLHL21 SMAD3 RABGEF1 HNRNPH1 SLC39A7 HARS1 TGFBR1 RRP1B KAT6B MYLIP MEF2C ABHD17B UBA2 WNT11 IER3 NOCT CHD1 NDUFS1 TPI1 CTNNA1 SPAG7 CISD1 SYNPO2 TGFBRAP1 AP1G1 PPP1R13B GLCE LENG8 UBC POU6F1 ATP5MC3 PGAM2 PRDM2 MEX3C SPTY2D1 EML1 HSPA4 DLG1 ABCE1 PDHB PPP3R1 SMCR8 MLXIP SP140L CFL1 DUSP29 ACAP3 FBXO33 PARK7 DDX18 SCAF1 EFNB2 H3-3B CRIPT NELFA THRA CALU SART3 S100A4 GEMIN5 SFPQ GADL1 EPHA2 NFIX WDR47 ARHGAP35 VPS39 KCTD12 HEXIM1 SLC25A11 GRPEL2 PLPP7 ABCC9 ACLY CAST PHKB ZC3HC1 CCDC88C MED26 PELI1 CYC1 PIP5K1A VPS13B ZFAND2A POLR2A BMS1 PPP1R9A SS18 DPYSL2 ZBTB18 COX4I1 SKI NFE2L2 MRPL3 ACSS1 SLC1A5 OGDH RAP1A SULF1 ZCCHC14 KANSL2 USP22 STRADB DPT STK36 SCAF4 ZC3HAV1 WDR75 YTHDC2 ZSCAN29 GLE1 EBNA1BP2 ZNF579 DOP1A FOXJ2 RALGAPA2 ALAS1 VRK2 CPSF4 TMEM200B RNF115 SLC25A4 FBXO40 TMEM184B ASB16 YRDC TCF3 MCAM ZMYM2 PYROXD1 CDKN1A ARL6IP1 FNDC3B TMEM64 ZNF764 MPHOSPH10 IMMT NASP FRMD3 ATP2A1 FAM43A TNNT3 EIF2AK3 TMOD4 RXRB TTN ACTN3 KIF2A TMBIM4 POLR2M UTP20 RAE1 NOP56 CROCC MXD1 ZNF408 DELE1 S100A14 CITED2 ITGB1 RBM4B STAT3 MBD6 VPS41 SLC39A1 UBE2Z NDUFS4 ATP5F1C BRD2 ZNF543 RAB8A ARF4 RABL6 USP33 TYW1 FSCN1 COG5 BHLHE40 STX17 UQCRB MAP2K3 SLC35F5 FLCN PPP1R3E RHOG BHLHE41 DCTN1 TNNC2 SLC25A51 CCT5 TRRAP H1-0 OSBPL8 BIVM VPS50 DMXL1 ZNF664 LGR4 PFKM SDE2 RCAN3
Column: 12864_2020_6520_MOESM2_ESM.xls-Additional_file_2-Regulated_gene

Genes (15): KDM4A TM4SF1 CSAD PCGF5 PSD4 ALAD KLK4 KCNU1 RUNX1T1 ZNF804A ODAD4 PDE8B KRT7 TOR1AIP1 GAD1
Column: 12864_2020_Article_6520.nxml--Harboring_gene_or_closest_genes
Caption: Table **2**  Number and type of multigenic effects identified by the eQTL and sQTL analysis performed in longissimus dorsi muscleGeneTTNTXN2NEBTCEB2LOC100851645CREB5USF2MYH7PON3MYOM3RSPO2METTL22MAP 3 K14UBR3PAPD4BAZ1AITPR1MYH1SVILZDHHC4FILIP1LHSPG2UBR4KTN1–2DSTMYBPC1

Genes (20): CHURC1 PHF14 SLC43A1 TNNI2 PGAM2 ENO3 PKM GPD1 TMTC2 LRRC42 MYL1 SNX19 ULK2 RPL5 PLSCR3 UCK2 ALDH4A1 ACTA1 ZBTB12 LDHA
Column: 12864_2020_Article_6520.nxml--eQTL_analysis

Genes (23): USF2 UBR4 TXN2 TTN HSPG2 MYH7 UBR3 BAZ1A MYH1 TENT2 METTL22 ZDHHC4 ELOB NEB RSPO2 DST MYBPC1 PON3 CREB5 FILIP1L SVIL MYOM3 ITPR1
Column: 12864_2020_Article_6520.nxml--Unnamed_3

Paper: PMC6993519
